Paper: PMC4605913
Gene lists read by software from the paper's tables and supplementary files (Rummagene). Names were converted to human gene symbols, whatever the organism studied; row order is not kept.

Column: main.nxml--Batch_code
Caption: while drug content, encapsulation efficiency and percent drug release were found to be decreased (**Table 5**)  Effect of drug–polymer ratioF1F2F3F4F5F6
Genes (5): F9, F10, F3, F7, F8
